Source: Rummagene, which extracts columns of genes from supplementary tables. Genes are given as human symbols even where the study used another organism, and not in the table's order.

Genes (170): AAK1, ACER3, ADAM19, ADAM20, ADGRL1, AJUBA, ANKDD1A, AP5B1, APOL6, APOOL, ARSD, ASIC1, ATP4A, AZIN1, BCLAF3, BEST1, BLCAP, C2orf72, C7, CA5B, CACNA1D, CACNA1G, CACNG8, CACUL1, CADPS, CAMKK1, CCNI, CDH22, CDK13, COG3, COPA, CRTC1, CSNK1G3, CTC1, CYFIP2, DCAF16, DCAF8, DESI2, DGKZ, EEF1AKMT2, EEF2K, EFR3B, EIF2AK2, ELFN2, EOGT, ERCC4, EZH1, FANCC, FBXO9, FDPS, GABRA3, GATD1, GCA, GDPD1, GGA2, GIPC3, GLI1, GNB4, GNL3L, GPATCH8, GPR26, GPRIN2, GRIA2, GRIK1, GRIK2, GRM4, GSK3B, GUCY1A1, HPCAL4, HTR2C, ICMT, IFT22, IGFBP7, KCNA1, KCNMA1, KIAA0930, KRABD2, LNPK, LRRC55, LUZP2, MAP6, MAVS, MDM2, MFN1, MMACHC, MSL1, MYO19, NCSTN, NDRG2, NDRG4, NECTIN1, NEIL1, NFAM1, NMNAT1, NOVA1, NPTN, NT5DC1, NUMB, NUP43, OTUD7B, PCF11, PDCD7, PDZD7, PKDREJ, PLCH2, PMM1, PNMT, PPIA, PPM1L, PRKCA, PTPN14, PTPN5, RAB11FIP4, RAB36, REPS2, RIC8B, RICTOR, RIGI, RIMS3, RNASET2, RNF216, SCAI, SDC3, SDE2, SEC16A, SH3BP2, SH3BP4, SHISA9, SLC25A48, SLC35E3, SMU1, SNX11, SON, SPCS3, SPNS2, SRP9, STK35, STK36, STOX1, STRIP2, STT3B, STUM, SURF4, SYT2, TEP1, TGM2, TMEM138, TMEM230, TMEM237, TMEM63B, TMT1B, TNKS, TOR1B, TUBGCP5, UBXN11, ULK1, UNC80, VEZF1, VN1R1, VTA1, ZBTB42, ZGLP1, ZIC1, ZNF235, ZNF397, ZNF432, ZNF470, ZNF529, ZNF582, ZNF669
Column: NIHMS537223-supplement-2.xlsx-editing_site-Unnamed_4

Genes (703): AAAS, ABCA7, ABCB8, ABCC1, ABCF2, ACAD8, ACADM, ACAP1, ACP1, ADCY3, ADNP2, ADPRM, AFDN, AFG3L2, AGO2, AKAP1, AKAP13, AKAP9, ALDH9A1, ALG12, ALMS1, AMZ2, ANKIB1, ANKLE1, ANKRD27, ANO7, AP2A2, AP2B1, AP3D1, APOBEC3F, APPL2, ARHGAP10, ARL11, ARL16, ARRDC2, ASAP1, ASCC3, ASPSCR1, ATG2B, ATP6V0A2, ATR, ATXN3, AVL9, B3GALNT2, B4GALT4, BAHD1, BANP, BARD1, BAZ1B, BCAS3, BCL2, BCL2A1, BCLAF1, BCR, BDP1, BFSP2, BICD1, BIN1, BIRC6, BLTP2, BRAT1, BRD10, BRIP1, C14orf39, C5orf22, CALCOCO1, CAMKK2, CAMTA1, CAMTA2, CAPN15, CAPN2, CARD19, CARS2, CASP10, CAT, CBR1, CBS, CBX8, CCDC157, CCDC32, CCDC69, CCDC88B, CCDC9, CCNE1, CD109, CD151, CD19, CD300A, CD320, CD79B, CDC20, CDCA2, CDH1, CDH24, CDKAL1, CDT1, CEBPZ, CENPF, CEP104, CEP350, CEP44, CEP63, CEP78, CEP89, CHAF1A, CHD1L, CHD2, CHD8, CHFR, CHID1, CHORDC1, CHPF2, CKAP5, CLIP1, CLUH, CNDP2, CNOT1, COG1, COL18A1, COMT, COPE, COPS7A, COX7A2L, CRACD, CRB2, CRYBG1, CRYBG3, CSF2RB, CSPG4, CTDNEP1, CTNS, CTSB, CTSS, CYBA, CYBRD1, CYP4V2, DBN1, DCAF6, DCTN5, DDHD1, DDIAS, DENND2A, DENND6B, DGLUCY, DHCR24, DHCR7, DHODH, DHX33, DHX37, DHX38, DHX57, DIMT1, DNAAF1, DNAH17, DNAJA3, DNAJA4, DNAJC30, DNHD1, DOCK10, DOCK2, DOCK8, DPH2, DSG2, DST, ECI2, ECPAS, EEF1D, EHBP1L1, EHMT1, EIF3G, ELP1, EMILIN2, EP400, EPB41L2, EPHB1, ERAP1, ERC1, ERCC2, ERGIC1, ERI2, EXO1, EXO5, EXT1, EXTL3, FAHD1, FAM220A, FAM222B, FAM76A, FAN1, FANCM, FASN, FASTKD1, FBXL18, FBXL8, FBXO34, FCHO1, FCRL5, FGD3, FGR, FIG4, FKBP15, FLII, FLNB, FLT3LG, FMNL1, FOSL1, FTSJ3, GAL3ST4, GAPVD1, GAS7, GATAD2A, GBP2, GCDH, GCFC2, GDPD5, GGCX, GK5, GLDC, GNA12, GNB1L, GNPAT, GNS, GOLT1B, GRAMD1A, GTF2H3, GTF3C4, GTF3C5, GTPBP10, H3C12, HACD3, HDGF, HDGFL2, HDHD5, HEATR1, HEATR6, HECTD4, HELB, HELZ, HGS, HIVEP1, HIVEP3, HJURP, HLA-A, HLA-DQA1, HLA-DQB1, HLA-DRB1, HMOX1, HS2ST1, HSD3B7, HSPA4, HSPG2, HSPH1, HTT, HYI, ICOSLG, IFI16, IFITM2, IFNAR2, IGF2R, IGHMBP2, IKZF1, IL10RA, IL16, IL4R, ILF3, IMMT, INHBE, INMT, INPP5B, INTS1, INTS8, IPO11, IQGAP2, IREB2, IRF2BP2, IRGQ, ITGAL, ITPKB, ITPR2, JARID2, KANSL1, KCNJ11, KCTD7, KDM1B, KDM4B, KDM5A, KIAA0753, KIAA1549L, KIF1C, KIF26B, KIF2C, KLHL12, KMO, KMT2E, KRR1, L3MBTL2, LDAF1, LGALS3, LGALS8, LIG1, LILRB1, LIPT2, LNP1, LNX2, LRP10, LRPPRC, LRRFIP1, LTBP4, LYST, MACC1, MAN2B2, MAP1S, MAP2K3, MBD1, MBOAT7, MBTPS1, MCM3, MCM3AP, MEAK7, MED13L, MED15, MED24, MIDEAS, MIEF2, MINDY2, MINK1, MIS18BP1, MMAB, MPC2, MPHOSPH10, MPND, MROH7, MRPL28, MRPS30, MRS2, MSH6, MTHFR, MTHFSD, MTMR10, MTMR2, MUS81, MX1, MYBBP1A, MYO1G, MYRF, MYSM1, NACA, NADK, NAGK, NAGPA, NAV2, NCOA7, NDRG4, NDUFS1, NDUFV3, NEK4, NEK7, NEK9, NELFB, NFRKB, NID1, NIM1K, NIN, NIPAL3, NLRC3, NLRP1, NOC4L, NOL10, NOTCH1, NOTCH2, NPAT, NPC1, NR4A3, NRBP2, NRDC, NSA2, NSUN4, NTN1, NUCB2, NUP153, NUP35, NUP88, NXN, OAS1, OLFML2A, OSBPL3, PAAF1, PANK4, PARP10, PARP4, PARP9, PARVG, PASK, PCCA, PCDHGA2, PCM1, PCNT, PCNX1, PCNX3, PCYT2, PDE4DIP, PDE7A, PDIK1L, PDPR, PELP1, PEX6, PFAS, PFKL, PGAP6, PGD, PHC2, PHF19, PHF2, PHIP, PHLPP1, PI4KA, PIDD1, PIGM, PIGP, PIGR, PIKFYVE, PILRA, PIP5K1C, PKHD1L1, PLA2G4C, PLD2, PLEK, PLEKHG2, PLK1, PLPP6, PLXNA1, PLXNB2, PMS2, POC5, PODXL2, POFUT2, POFUT3, POLE, POLG, POLQ, POLR1B, POLR1E, POLR3C, PPFIA1, PPFIBP2, PPIL1, PPIL2, PPP1R13B, PPP6C, PPP6R1, PRKAR1B, PRKCSH, PRPF19, PRPF40A, PRSS53, PTK2B, PTPRJ, PUM3, PUS3, PXK, R3HDM2, R3HDM4, RAB2A, RAI1, RAPH1, RASGRP3, RBM28, RBM34, RCC2, RCN1, RERE, RFNG, RIC8A, RIF1, RIMBP2, RIN3, RIOK1, RIOX2, RNF111, RNF20, RNF213, RNF215, RNFT2, RNH1, RPAP1, RPS6KA4, RPUSD2, RPUSD4, RRAS, RREB1, RRM2, RRP1, RRP1B, RSF1, RUFY1, SAMD12, SAMSN1, SARS2, SBNO2, SCARB1, SCRIB, SCYL3, SEC16A, SEC23A, SECISBP2L, SERGEF, SERINC2, SERPINB8, SETBP1, SETD1B, SETD6, SF3B1, SGSH, SGSM2, SH2D3A, SH3BP2, SH3PXD2B, SHMT1, SIPA1L3, SIRAL2, SLC25A10, SLC2A6, SLC35E2B, SLC39A4, SLC44A2, SLC4A2, SLFN12, SLFN5, SMARCA4, SMCR8, SMO, SND1, SNED1, SNRNP48, SNW1, SNX18, SNX19, SON, SORL1, SP110, SPEN, SPG7, SPI1, SPINT1, SPMIP4, SPOUT1, SPTBN1, SREBF1, SRP14, ST3GAL3, ST3GAL4, STAG1, STARD5, STK10, STK17B, STX6, STXBP3, STYXL1, SUN2, SUPT16H, SUPT6H, SYMPK, SYNM, SZT2, TAF1C, TAF2, TAF4B, TANC1, TARS3, TASOR, TBC1D10B, TBC1D13, TBC1D4, TBC1D9B, TCF3, TCP11L1, TELO2, TEPSIN, TGFBRAP1, TGOLN2, THADA, THRAP3, TIAM2, TIMELESS, TIPIN, TMC8, TMCC3, TMCO4, TMEM106B, TMEM201, TMEM51, TMX1, TNFRSF19, TNKS, TNPO3, TNS3, TOLLIP, TOPBP1, TOR1B, TRAPPC11, TRAPPC12, TRAPPC4, TRAPPC9, TRIM22, TRIM5, TRIM66, TRIO, TRIP11, TRIP12, TRPV2, TSEN54, TSNARE1, TSTD2, TTC22, TTC3, TTI2, TTK, TTLL4, TUT7, TWSG1, TXNDC11, TXNDC16, TXNRD2, TYW1, U2AF1L4, UBAP2, UBE2O, UBE3C, UCP2, UGGT1, UIMC1, USP22, USP24, USP35, USP36, USP47, USP49, USP5, USPL1, VASH1, VAV1, VEGFB, VEZT, VPS13A, VPS18, VPS41, VPS53, VWA8, WDR18, WDR25, WDR4, WDR43, WDR45B, WDR62, WDR75, WDR81, WDSUB1, WRN, WWP2, XAB2, XAF1, XRCC1, XRCC3, XRRA1, YY1AP1, ZC3H13, ZDBF2, ZDHHC17, ZFHX3, ZKSCAN8, ZMYM4, ZNF106, ZNF155, ZNF180, ZNF202, ZNF215, ZNF219, ZNF221, ZNF292, ZNF296, ZNF347, ZNF397, ZNF419, ZNF45, ZNF469, ZNF48, ZNF510, ZNF57, ZNF586, ZNF587, ZNF598, ZNF623, ZNF646, ZNF697, ZNF701, ZNF708, ZNF777, ZNF780A, ZNF816, ZNF91, ZSCAN32, ZUP1, ZZEF1
Column: NIHMS537223-supplement-2.xlsx-ASE_site-Unnamed_3

Genes (60): AAK1, ADAM20, ARSD, ASIC1, ATP4A, AZIN1, BEST1, BLCAP, C7, CACNA1D, CACNA1G, CADPS, COG3, COPA, CYFIP2, DARS1, DCAF16, FDPS, FLNA, FLNB, GABRA3, GLI1, GPATCH8, GRIA2, GRIA3, GRIA4, GRIK1, GRIK2, GRM4, HTR2C, IGFBP7, KCNA1, KCNMA1, MFN1, NCSTN, NOVA1, PARP1, PDCD7, PDZD7, PKDREJ, PNMT, PTPN5, RICTOR, RNASET2, SH3BP2, SH3BP4, SLC35E3, SNX11, SON, STK36, TEP1, TMEM138, TMEM63B, TOR1B, UNC80, VN1R1, ZIC1, ZNF235, ZNF397, ZNF582
Column: NIHMS537223-supplement-5.xlsx-Sheet1-Supplementary_Data_4_Known_and_novel_nonrepetitive_recoding_sites_Novel_sites_are_highlighted_in_yellow

Paper: PMC3877737
